Paper: PMC12382075
Source: Rummagene, which extracts columns of genes from supplementary tables. Genes are given as human symbols even where the study used another organism, and not in the table's order.

Column: 41065_2025_Article_543.nxml-Table_2-Gene
Genes (10): SIRT5 FBN1 CTBP1 ENO1 HAT1 S100A10 CPT1A PGAM1 TAGLN2 GLS
